Gene lists read by software from the paper's tables and supplementary files (Rummagene). Names were converted to human gene symbols, whatever the organism studied; row order is not kept.

Genes (34): MYZAP, NFIB, NRGN, OXTR, P2RY1, P2RY12, PARD3, PCSK6, PCYT1B, PDE3A, PDE5A, PDGFA, PDLIM1, PDZD2, PEAR1, PF4, PF4V1, PGRMC1, PKHD1L1, PLCH1, PLOD2, PLXNB3, PPBP, PRKAR2B, PRKG1, PROS1, PROSER2, PTCRA, PTGS1, PTK7, PVALB, RAB27B, RHOBTB1, RNF208
Column: lupus-13-2-s006.pdf-0-MYLK

Genes (27): AASS, ABCD2, ABLIM1, ACSL6, ACVR1C, ACVR2B, ADAM22, ADAMTS10, ADAMTS17, ADAMTSL5, ADGRA3, ADGRL1, ADTRP, AEBP1, AFAP1, AGAP9, AHI1, AK5, AKR1C1, ALDH7A1, VEPH1, VIL1, VWF, WASF3, XIRP2, ZNF185, ZNF385D
Column: lupus-13-2-s006.pdf-1-VEGFC

Genes (35): ALS2CL, AMIGO1, ANK3, ANKK1, ANKRD18A, ANKRD31, ANKRD36B, ANO9, APBA2, APBB1, AQP3, ARHGEF10, ARL17A, ASIC1, ATG9B, ATP13A4, ATP8A2, AXIN2, AZIN2, B3GNT3, B4GALNT4, BCAS4, BCL11B, BCL2, BEX2, BICDL1, C12orf57, C14orf132, CACHD1, CACNA1H, CACNA1I, CAMK4, CAND2, CARMIL1, MRNIP
Column: lupus-13-2-s006.pdf-2-ALPK2

Genes (26): CUBN, CXCR3, CYP24A1, DCDC1, DCHS1, DIP2C, DIXDC1, DKK3, DNAH6, DPP4, DSC1, DSCAML1, EDAR, EEIG1, EFHD1, EFNA1, EML5, ENHO, ENOSF1, EPHA1, EPHX2, EPPK1, EXPH5, FAAH2, FAM149A, RADX
Column: lupus-13-2-s006.pdf-3-CTSF

Genes (34): FAM169A, FAM171A1, FAM184A, FBLN2, FBLN5, FBLN7, FBXL16, FCGBP, FGF9, FGFR1, FHIT, FLT4, FOXJ1, FSBP, FSIP2, FTCD, FXYD2, FXYD7, FZD3, GAL3ST4, GATA3, GCNT4, GCSAM, GIPR, GJA3, GLIS3, GLS2, GNB3, GOLGA6L9, GOLGA7B, GOLGA8A, POFUT3, SHISAL2A, TAFA1
Column: lupus-13-2-s006.pdf-4-FAM153A

Genes (29): ELAPOR2, ITM2A, ITPR3, KALRN, KANK1, KCNN4, KCNQ5, KLHL29, KLHL3, KLHL32, KLHL34, KRT72, KRT73, LAMC3, LAT, LDHB, LDOC1, LEF1, LIMS2, LMTK3, LRP1B, LRP6, LRRC56, LRRC7, LRRN3, LSR, LTBP3, LZTS3, NEXMIF
Column: lupus-13-2-s006.pdf-5-ITGA6

Genes (29): CDC50B, SPMIP8, STXBP1, SYDE2, TAS2R41, TAS2R60, TC2N, TCEA3, TCF7, TESPA1, THEM4, THEMIS, THOC3, TIGIT, TIMD4, TJP3, TLE2, TMEM121, TMEM204, TMEM220, TMEM25, TMIE, TMIGD2, TNFRSF18, TNFRSF25, TNFRSF4, TNK1, TPM2, TRABD2A
Column: lupus-13-2-s006.pdf-7-ST8SIA1

Genes (26): ACOD1, ACOT9, ACOXL, ACTA2, ACVRL1, ADAMTS14, ADAR, AGRN, AIM2, ANKRD22, ANKRD45, ANO5, AP5B1, APOBEC3A, APOBEC3B, APOL1, APOL2, APOL4, APOL6, ARHGAP23, ASCL2, ATF3, ATF5, AXL, BATF2, BMAL2
Column: lupus-13-2-s006.pdf-9-AC012066_1

Genes (33): CDHR5, CEACAM1, CES1, CFB, CHMP5, CISH, CLEC2B, CLEC6A, CMPK2, CMTR1, CNP, COL8A2, CPEB2, CSF1, CSRNP1, CST3, CTSL, CXCL10, CXCL11, CXCL9, CYP2J2, DAPP1, DDO, DDX60, DDX60L, DHRS9, DHX58, DISC1, DLGAP1, DLL1, DNAAF1, RIGI, TASL
Column: lupus-13-2-s006.pdf-10-CDC42EP1

Genes (38): IFI35, IFI44, IFI44L, IFI6, IFIH1, IFIT1, IFIT2, IFIT3, IFIT5, IFITM1, IFITM3, IL1RN, IL27, IL4I1, IRF1, IRF7, IRF9, IRS1, ISG15, ISG20, ITGA1, ITGA7, JAK2, JUN, JUP, KCND1, KCNIP4, KCNMA1, KCNT2, KCTD14, KIAA1958, KLHDC7B, KLHDC8B, KPTN, KY, LAMP3, LAP3, LEP
Column: lupus-13-2-s006.pdf-11-IFI27

Genes (34): CIMAP1B, NEXN, NKAIN1, NMI, NOD2, NRN1, NT5C3A, NTNG2, NUB1, OAS1, OAS2, OAS3, OASL, OPRL1, OR2B6, OR52B4, OR52H1, OR52I2, OR52K1, OR52K2, OR52N1, OR52N4, OSCAR, OTOF, P2RY6, PARP10, PARP11, PARP12, PARP14, PARP9, PAX3, PDCD1LG2, PDE9A, PDGFRB
Column: lupus-13-2-s006.pdf-12-NDC80

Genes (38): SRGAP2, SRGAP2B, SRGAP2C, SSTR3, STAT1, STAT2, SYNPO2, TAP1, TAP2, TBC1D8, TCN2, TDRD7, TFEC, TIFA, TIMM10, TLR7, TMEM119, TMEM123, TMEM140, TMEM150B, TMEM178B, TMEM185B, TMEM255A, TMEM268, TMEM51, TNFAIP6, TNFSF10, TNFSF13B, TNFSF15, TNNT3, TOR1B, TRAFD1, TRANK1, TRIM14, TRIM21, TRIM22, TRIM25, TRIM5
Column: lupus-13-2-s006.pdf-14-SQRDL

Genes (34): ADAM28, AFF3, AK8, AKAP6, AMZ1, ANK2, APBB2, ARHGAP20, ARHGAP39, BACH2, BANK1, BCL11A, BCL7A, BEND4, BEND5, BHLHE41, BIRC3, BLK, BLNK, BMP3, BTLA, BTNL9, C12orf42, CBLN3, CCDC187, CCR6, CCSER1, CD180, CD19, CD1C, CD200, CD22, CD40, CLMB
Column: lupus-13-2-s006.pdf-15-AC013463_2

Genes (33): DTX4, E2F5, EBF1, EML6, ENAH, ESR2, FADS3, FAM167A, FAM177B, FAM3C, FCER2, FCMR, FCRL1, FCRL2, FCRL3, FCRL5, FCRLA, FFAR1, FSCN2, GATM, GDF7, GLRA3, GNG7, GPM6A, HAP1, HIP1R, HLA-DOA, HLA-DOB, HLA-DQA1, HRK, HS3ST1, IGFBP4, NIBAN3
Column: lupus-13-2-s006.pdf-16-DTX1

Genes (31): NEIL1, NETO1, NIPAL4, NKX6-3, NTNG1, NXPH4, OR2G6, OR2T10, OR2T11, OR2T2, OSBPL10, P2RX5, P2RY10, PARM1, PAWR, PAX5, PCDH9, PEG10, PIK3C2B, PKIG, PLA2G2D, PLD4, PLD5, PLEKHG1, PLEKHG7, PLPP5, PMEPA1, PNOC, PNPLA7, POU2AF1, PPP1R14A
Column: lupus-13-2-s006.pdf-17-NEB

Genes (36): LOC102724594, SEL1L3, SEMA3D, SETBP1, SGCE, SHISA8, SLC23A1, SLC30A4, SLC38A11, SLC9A7, SNX22, SOBP, SOX5, SPIB, SPRY1, STAG3, STAP1, STEAP1B, STK33, STRBP, SYBU, SYN3, SYNPO, TCF4, TCL1A, TCL1B, TCTN1, TEAD2, TLE1, TNFRSF13B, TNFRSF13C, TPD52, TSPAN13, TSPAN3, TSPYL5, TUNAR
Column: lupus-13-2-s006.pdf-18-SCN4A

Genes (29): ANXA1, ATP5F1E, B3GALT2, CACNA2D3, CD52, CETN2, COX7C, CPVL, CTAGE6, EEF1A1, EEF1B2, EFCAB13, GIMAP7, GPR15, GPR34, H4C5, HLA-DRA, HNMT, VANGL2, VPREB3, WNT16, WNT3, ZNF135, ZNF154, ZNF415, ZNF418, ZNF667, ZNF711, ZNF860
Column: lupus-13-2-s006.pdf-19-UGT8

Genes (31): A4GALT, RPL9, RPS12, RPS13, RPS14, RPS15A, RPS18, RPS20, RPS21, RPS23, RPS24, RPS25, RPS27, RPS27A, RPS3A, RPS4X, RPS6, RPS7, RPS8, SEMG1, SERPINF1, SF3B6, SNRPD2, TEX9, TOMM7, TPT1, UACA, XCL1, ZNF492, ZNF721, ZNF92
Column: lupus-13-2-s006.pdf-20-RPL7

Genes (35): CA6, CADM2, CAPN12, CARD14, CASQ1, CASR, CCDC122, CCDC144A, CCDC163, CCL3L3, CCL4L2, CCR2, CCR4, CCR8, CD36, CD8B2, CDCP1, CDH4, CDH6, CDKN1C, CDKN2B, CDKN3, CDO1, CEBPA, CENPK, CERS3, CFAP43, CFAP46, CFD, CHD5, CHRNA7, CHST13, CHST2, CHST6, CHSY3
Column: lupus-13-2-s006.pdf-22-C4B

Genes (32): EPHA2, EPHA4, EPHB3, EPS8, ERAP2, EREG, FADS2, FAM110C, FAM13A, FAM20A, FAM20C, FAM3B, FBN1, FCGR3A, FHIP1A, FIBCD1, FMN1, FN1, FOSB, FOXO6, FPR3, FRAS1, FREM3, FSD1, FST, GABARAP, GABRB3, GAL, GALNT13, GASK1B, NALF2, SIRAL2
Column: lupus-13-2-s006.pdf-23-ENPP7

Genes (33): GBP7, GCOM1, GJB6, GLP1R, GLYATL2, GLYATL3, GOLGA6L10, GOLGA6L4, GOLGA8K, GOLM1, GPAT2, GPC4, GPM6B, GPNMB, GPR20, GREM2, GRIK3, GRIK4, GSDMA, GSTM1, GSTM2, GSTM4, GSTM5, GTF2H2, H3-5, HCAR1, HEPH, HIC1, HLA-DQA2, HLA-DQB1, HLA-DQB2, HLA-DRB1, HLA-DRB5
Column: lupus-13-2-s006.pdf-24-GAS6

Genes (26): HMOX1, HOXB2, HPGD, HPSE, HS3ST3A1, HSPA12A, HYDIN, ICOSLG, IGFL2, IGSF10, IGSF11, IL23R, IL31RA, IRF6, ITGA11, KCNG2, KCNJ10, KCNK1, KCNK17, KCNS1, KCTD19, KDM5D, KIAA1217, KIF26B, KIR2DL4, NHSL3
Column: lupus-13-2-s006.pdf-25-HLA-J

Genes (17): KIRREL3, KLF4, KLHL30, KLHL33, KLRC1, KNDC1, KRT5, KRT77, KYNU, L1TD1, LAMB2, LAMP5, LDB2, LDHC, LDHD, LGALS9B, LILRA4
Column: lupus-13-2-s006.pdf-27-KIR3DL1

Genes (30): MARCO, MARK1, MATN2, MB21D2, MCOLN3, MDGA1, ME3, MEOX1, MERTK, METTL24, MGST1, MMP17, MOCOS, MOV10L1, MRC1, MRGPRE, MS4A14, MS4A6A, MS4A7, MSLN, MSR1, MT-CO2, MT-ND6, MTUS2, MUC16, MYCBPAP, MYO16, MYO18B, MYO5B, MYO7A
Column: lupus-13-2-s006.pdf-28-MAP7D2

Genes (34): CAVIN3, PLPP2, PLXNA4, PLXNB2, PM20D1, PNMA6A, PNMA8A, POLR2J3, POU2F3, PPFIA4, PPP1R17, PPP4R4, PRICKLE2, PRKD1, PROKR2, PROM1, PRSS21, PRSS22, PRSS57, PRTG, PTGES, PTPN20, PTPRB, PTPRG, PTPRS, PTX4, PVRIG, PWP2, PXDN, RAI14, RAMP3, RAPGEF3, RAPH1, RASA4B
Column: lupus-13-2-s006.pdf-29-PLGLB2

Genes (16): RASIP1, RBFOX1, RFPL2, RGMB, RGPD1, RGPD2, RGPD4, RGPD8, RGS17, RHOXF1, RIMBP2, RIPK4, RNF150, RNF17, ROR2, RTL5
Column: lupus-13-2-s006.pdf-30-RASA4DP

Genes (31): RPS26, RPS4Y1, RPS6KA6, RTKN2, S1PR3, SASH1, SAXO2, SCGB3A1, SCGB3A2, SCN5A, SEMA5A, SERF1A, SERPINB2, SETD9, SFTPD, SHD, SHROOM1, SHTN1, SIGLEC11, SIGLEC12, SIGLEC14, SIGLEC6, SIK1, SLC12A3, SLC12A7, SLC16A11, SLC18A1, SLC22A31, SLC26A5, SLC2A14, SLC30A8
Column: lupus-13-2-s006.pdf-33-RPL3L

Genes (37): TANC1, TAS2R43, TBC1D3D, TBC1D3E, TBC1D3F, TBC1D3L, TDRD1, TDRD12, TDRD15, TEKT2, TENM4, TFCP2L1, TFF3, TGFBI, THNSL2, TIMP1, TIMP3, TJP1, TLCD2, TMEM144, TMEM160, TMEM171, TMEM176A, TMEM176B, TMEM191B, TMEM200A, TMEM98, TMPRSS11E, TMTC1, TNFRSF11A, TNFRSF21, TNNT1, TNR, TPBG, TPO, TPPP, TPSAB1
Column: lupus-13-2-s006.pdf-34-TAGLN

Genes (32): ACP3, ADAMTS5, ADGRB3, AMPD2, ANGPT1, ANKUB1, ARHGEF17, ARRDC4, ATOH8, BAIAP3, BCAT1, CCDC170, CD93, CEACAM19, CFAP45, DRC12, WDR86, WHRN, WNT5B, WWC1, XCR1, XRRA1, ZBTB7C, ZFP57, ZFY, ZMAT4, ZNF100, ZNF205, ZNF385A, ZNF595, ZNF703, ZNF90
Column: lupus-13-2-s006.pdf-35-WBSCR27

Genes (33): CNTNAP3, COLEC12, CORIN, CSGALNACT1, DNAH7, DNAJB5, DOK4, DRC3, DRC7, DTNA, EFHC2, ENTPD2, EPHB4, FBN2, GAS7, GGT5, GLIS2, GRAMD1C, HEY1, HPGDS, HTRA1, IER5L, IMPA2, ITGB4, KCNH3, KISS1R, KIT, MAN1A1, MAP7, MAPRE3, MARVELD1, ME1, RFLNB
Column: lupus-13-2-s006.pdf-36-CLEC9A

Genes (30): ALDH1L2, BHLHA15, BMP8A, BMP8B, CAV1, CCR9, CEND1, RRP12, RSPH14, RTN1, SDC2, SDK1, SERPINI2, SGMS2, SH3PXD2B, SHROOM2, SIGLEC10, SLC25A29, SLC8A1, SPATA6, SPNS2, SPP1, TIGD3, TMEM253, TNFRSF9, VENTX, VSIG4, VSIG8, WDR49, ZNF107
Column: lupus-13-2-s006.pdf-37-RP3-525N10_2

Genes (35): E2F7, E2F8, ESCO2, ESPL1, EXO1, FOXM1, GINS2, GTSE1, H1-5, H2AC11, H2AC12, H2AC13, H2AC14, H2AC16, H2AC25, H2AC4, H2BC11, H2BC13, H2BC14, H2BC17, H2BC3, H2BC9, H3C11, H3C12, H3C13, H3C7, H3C8, H4C1, H4C13, H4C2, H4C9, HASPIN, HJURP, HMMR, IL21
Column: lupus-13-2-s006.pdf-41-DTL

Genes (40): KIF15, KIF18B, KIF20A, KIF23, KIF2C, KIF4A, KIF7, KIFC1, KNL1, MAP6, MCM10, MELK, MKI67, MYBL2, NCAPG, NCAPH, NEK2, NPTX1, PBK, PIF1, PKMYT1, PNMA2, POLQ, PTTG1, RAD51, RAD54L, RRM2, SCD, SHCBP1, SKA1, SLC1A4, SLC27A2, SPC24, SPC25, STMN1, TCF19, TICRR, TK1, TOP2A, TP73
Column: lupus-13-2-s006.pdf-42-KIF11

Genes (31): ABCB1, ABI3, ACE, ADGRB2, ADGRG1, ADGRG5, AGAP1, AJM1, AKAP5, APOBEC3H, ARHGAP8, ARHGEF28, ARVCF, AUTS2, B3GAT1, BFSP1, BNC2, BOK, C12orf75, C1orf21, C4orf50, CACNA2D2, CADM1, CAMK2N1, CARMIL3, TRIM61, TTK, TYMS, UHRF1, VCAM1, ZWINT
Column: lupus-13-2-s006.pdf-43-TPX2

Genes (33): MATK, MCOLN2, MEIS3, MLC1, MMP23B, MSC, MXRA7, MYBL1, MYO3B, MYO6, NCALD, NCAM1, NCR1, NECTIN3, NEO1, NGFR, NKG7, NMUR1, NTN4, NUAK1, NUGGC, OSBPL5, PAK6, PALLD, PAX9, PCDHGA10, PCDHGA5, PCDHGA6, PCDHGA7, PCDHGA8, PCDHGB2, PCDHGB3, PCDHGB6
Column: lupus-13-2-s006.pdf-44-LRRC43

Genes (34): ABO, ACOT11, ACSM3, ADGRE1, ADORA3, AJAP1, ALOX15, ARPP21, ASB2, BACE2, CACNG6, CACNG8, CAT, CCL23, CDK15, CLC, CYP7B1, CYSLTR2, ENPEP, FGFR2, GPR82, HES1, HRH4, IL33R, PLAAT5, SPATA9, SPRED1, TEX101, THSD7A, TIFAB, TPPP3, TRIM64B, VASH1, ZDHHC1
Column: lupus-13-2-s006.pdf-46-SLC45A3

Genes (20): BCL2A1, BCL3, BCL6, BEND7, BEST1, BICDL2, BMP2, BMX, BST1, BTBD19, BTNL8, C10orf105, C1orf226, C4BPA, C5AR1, C5AR2, FAM194C, PEAK3, TMEM273, VSIR
Column: lupus-13-2-s006.pdf-49-BASP1

Genes (34): CD300LD, CD55, CDA, CDC42EP2, CDC42EP3, CDH2, CDK14, CDK5R1, CEACAM3, CEACAM4, CEBPB, CEBPD, CEP19, CEP295NL, CFAP54, CFAP58, CHI3L1, CHIT1, CHST15, CHST7, CHSY1, CKAP4, CKLF-CMTM1, CLCN4, CLDN9, CLEC18A, CLEC18B, CLEC18C, CLEC1A, CLEC4D, CLEC4E, CLEC5A, CLEC7A, TMEM121B
Column: lupus-13-2-s006.pdf-50-CD177

Genes (24): COL18A1, COL4A1, COL9A2, COL9A3, COX6B2, CPD, CPEB4, CPNE4, CPPED1, CR1, CREB5, CRISPLD2, CSF2RA, CSF2RB, CSF3R, CST7, CSTA, CTBS, CXCL1, CXCL16, CXCR1, CXCR2, CYBRD1, CYP27A1
Column: lupus-13-2-s006.pdf-51-CNTNAP3B

Genes (33): CYP4F3, CYSTM1, DAAM2, DACH1, DAPK2, DBN1, DDIT4, DENND3, DGAT2, DHRS12, DHRS13, DOCK5, DOK3, DPEP3, DRC8, DSC2, DUSP1, DYNC1I1, DYSF, ECE1, ECHDC3, EFCAB12, EGLN1, ENTPD1, EPAS1, EPCAM, EPHB1, ERGIC1, ERLIN1, ERV3-1, ETS2, EVI2A, EVI2B
Column: lupus-13-2-s006.pdf-52-CYP4F12

Genes (25): GK, GLT1D1, GNG10, GPAT3, GPER1, GPR141, GPR160, GPR17, GPR27, GPX3, GRB10, GSN, GYG1, H3C6, HAL, HAUS4, HCAR2, HCAR3, HCK, HECW2, HIP1, HK2, HK3, HLA-C, HLA-G
Column: lupus-13-2-s006.pdf-53-GHRL

Genes (37): CFAP92, CRACDL, ELAPOR1, JDP2, JUNB, KAZN, KBTBD7, KCNE1, KCNE3, KCNE5, KCNJ15, KCNJ2, KCNK7, KDM6B, KIAA0319, KIAA0825, KIF13A, KIF1B, KIF27, KIF3C, KIFC3, KL, KLF5, KLHL2, KLLN, KREMEN1, KRT23, KRTAP12-4, LGALS9C, LGSN, LHFPL6, LHX4, LILRA2, LILRA5, LILRA6, LILRB3, LOC102723475
Column: lupus-13-2-s006.pdf-54-ITPRIP

Genes (29): IRAG1, MBOAT7, MCEMP1, MCTP1, MCTP2, MEGF9, MGAM, MGAM2, MKNK1, MME, MMP25, MMP9, MNDA, MOSPD2, MPZL2, MPZL3, MROH6, MSL1, MSRB1, MSRB2, MTHFS, MTX1, MXD1, MXD3, MYADM, MYBPC3, MYBPH, MYO10, SLC71A2
Column: lupus-13-2-s006.pdf-55-MBOAT2

Genes (33): SCN9A, SCRG1, SDCBP, SEC14L1, SEMA3B, SEMA3C, SEMA4A, SEMA6A, SEMA6B, SEPTIN5, SERPINA1, SERPINB1, SFRP1, SH3RF3, SHOX2, SIGLEC9, SIPA1L2, SIRPA, SIRPB1, SIRPB2, SIRPD, SKAP2, SLA, SLC11A1, SLC16A3, SLC19A1, SLC1A3, SLC22A1, SLC22A15, SLC22A4, SLC24A4, SLC2A3, SLC67A1
Column: lupus-13-2-s006.pdf-60-SCN2B

Genes (34): SLC45A4, SLC51A, SLC5A9, SLC6A12, SLC6A6, SLC7A11, SLCO4C1, SLIT1, SLPI, SMAP2, SMARCD3, SMPDL3B, SOCS3, SORCS2, SORL1, SORT1, SPATC1, SPI1, SPINK8, SRGAP1, SRGN, SRPK1, SSH2, ST20-MTHFS, ST3GAL4, ST6GALNAC2, ST6GALNAC3, ST8SIA5, STEAP4, STK3, STX11, STX3, SULF2, SULT1A1
Column: lupus-13-2-s006.pdf-61-SLC43A2

Genes (36): CYYR1, DCAF12, DCUN1D1, DIAPH3, DLC1, DLX2, DMC1, DMTN, DNAH14, DNAH2, DNAJA4, DNAJB2, DNAJC6, DPCD, DPM2, DUXB, DYRK3, DYTN, E2F1, E2F2, EDIL3, EGFL7, EGR1, EIF1B, EIF2AK1, ELOF1, EMC3, EMID1, ENDOD1, EPB41, EPB42, EPOR, ERFE, ERMAP, ESPN, EVPL
Column: lupus-13-2-s006.pdf-62-CTSE

Genes (37): CRPPA, ISCA1, ITGA2, ITLN1, ITSN1, JAZF1, JUND, KANK2, KAT2B, KCNH2, KEL, KIF14, KIF18A, KIF26A, KLC3, KLF1, KLHDC8A, KRT1, KRT79, LEPR, LGALS3, LMOD1, LRRC2, LRRC75A, LRRN2, LTBP2, LYL1, MAF1, MAFA, MAGI2, MAMLD1, MAOA, MAP1LC3B, MAP2K3, MARCHF2, MARCHF8, MBNL3
Column: lupus-13-2-s006.pdf-63-IRX3

Genes (34): MED12L, MED25, METTL9, MFSD2B, MICAL2, MICALL2, MKRN1, MOSPD1, MPP1, MRC2, MXI1, MYL4, NAP1L5, NATD1, NCOA4, NEDD4L, NEIL3, NFE2, NFIX, NINJ2, NME4, NPRL3, NRIP3, NRXN3, NSUN3, NT5M, NUCB1, NUDT4, OAZ1, ODC1, OPTN, OR2T33, OR2T8, OR2W3
Column: lupus-13-2-s006.pdf-64-MCOLN1

Genes (40): PAGE2B, PAQR9, PARD6G, PBX1, PCDH1, PCGF5, PCSK1N, PCTP, PDZK1IP1, PGF, PHOSPHO1, PIM1, PINK1, PIP4K2A, PIP5K1B, PIP5KL1, PITHD1, PKD1L3, PLEK2, PLSCR4, PLVAP, PNP, PNPLA2, POLE2, POLL, POLR1D, PPDPF, PPM1A, PPP2R5B, PPP3R1, PRDX2, PRDX5, PRDX6, PRR5, PSMF1, PTMS, PTPRF, PTPRN, R3HDM4, SLC66A2
Column: lupus-13-2-s006.pdf-65-OST4

Genes (40): DENND2B, SLC44A4, SLC48A1, SLC4A1, SLC6A19, SLC6A8, SLC6A9, SLC7A5, SLFN14, SMIM1, SMIM24, SMIM5, SMOX, SNCA, SNX3, SOX6, SPDYC, SPECC1, SPHK1, SPSB4, SPTA1, SPTB, SRRD, SRXN1, ST13, ST6GALNAC4, STIL, STK11, STOM, STRADB, SUCNR1, SVBP, SWT1, TAC3, TAL1, TANGO2, TBC1D22B, TBCEL, TCP11L2, TECTA
Column: lupus-13-2-s006.pdf-66-SLC38A5

Genes (74): ABLIM3, ACRBP, ACSBG1, ALOX12, BMP6, C1orf198, CABP5, CALD1, CAVIN2, CD27, CD5, CD6, CD7, CLDN5, CLEC1B, CMTM5, CTDSPL, CTTN, CXCL5, DAB2, DIPK1B, DNM3, EGF, F13A1, FHL1, FSTL1, GNAZ, GNG11, GP6, GP9, GPR18, GUCY1A1, ITGA2B, ITGB5, ITM2A, JAM3, KALRN, KANK1, LDHB, LY6G6F, MEIS1, MGLL, MMD, MMRN1, MPL, MYL9, MYLK, NCR3, NMT2, NRGN, PDE5A, PDLIM1, PF4V1, PGRMC1, PPBP, PROS1, PTGS1, SAMD14, SEC14L5, SELP, SH3BGRL2, SLC24A3, SLC8A3, SPARC, SPOCD1, SYTL4, TFPI, TMEM40, TNFSF4, TREML1, TSPAN33, TSPAN9, TUBB1, VWF
Column: lupus-13-2-s007.pdf-0-ABCC3; lupus-13-2-s007.pdf-0-ABCC3_1

Genes (43): DDX60, DHRS9, DHX58, DRAP1, DYNLT1, EIF2AK2, EMP1, EPSTI1, ETV7, FBXO6, GADD45B, GADD45G, GALM, GBP1, GBP2, GBP3, GBP4, GBP5, GBP6, GPBAR1, GRN, HERC5, HERC6, HES4, HSH2D, IFI16, IFI35, IFI44, IFI44L, IFIH1, IFIT1, IFIT2, IFIT3, IFIT5, IFITM1, IFITM3, IL1RN, IRF7, IRF9, ISG15, ISG20, LAMP3, LAP3
Column: lupus-13-2-s007.pdf-1-DDX58

Genes (74): LMNB1, LY6E, MDK, MEFV, MLKL, MOV10, MT2A, MX1, MYD88, NAGK, NBN, NMI, NTNG2, NUB1, OAS1, OAS2, OAS3, OASL, OSCAR, OTOF, PARP10, PARP12, PARP14, PARP9, PHF11, PLSCR1, PML, PSMB9, RAB24, RBCK1, REC8, RHBDF2, RIN2, RSAD2, RTP4, S100A6, SAMD9, SAMD9L, SAT1, SELL, SERPING1, SLC26A8, SOCS1, SP100, SP110, SP140, SPATS2L, SQOR, STAT1, STAT2, TAP1, TAP2, TCN2, TDRD7, TIMM10, TMEM140, TMEM185B, TNFAIP6, TNFSF10, TNFSF13B, TRAFD1, TRIM21, TRIM22, TRIM25, TRIM5, TRIM6, UBE2L6, UNC93B1, WARS1, XAF1, ZBP1, ZC3HAV1, ZNF684, ZNFX1
Column: lupus-13-2-s007.pdf-2-LHFPL2

Genes (75): AFF3, BANK1, BLK, CAMP, CCR6, CD19, CD72, CD79A, CD79B, CEACAM6, CEACAM8, CNTNAP2, COBLL1, COL17A1, CPVL, CRB2, CTSG, CXCR5, DEFA4, E2F5, EBF1, EEF1B2, ELANE, FCER2, FCRL1, FCRL2, FCRL5, FCRLA, HLA-DOA, HLA-DOB, HNMT, HP, HSP90AA1, LTF, MMP8, MPO, MRPL51, MS4A1, MS4A3, NIBAN3, OLR1, OSBPL10, RPL11, RPL12, RPL23, RPL26, RPL27, RPL27A, RPL30, RPL31, RPL32, RPL35A, RPL39, RPL5, RPL6, RPL7, RPL9, RPS12, RPS13, RPS14, RPS15A, RPS18, RPS20, RPS24, RPS25, RPS27, RPS27A, RPS3A, SLC2A5, SPIB, TCL1A, TCN1, TSPAN13, TSPAN3, VPREB3
Column: lupus-13-2-s007.pdf-3-BPI; lupus-13-2-s007.pdf-3-BPI_1

Genes (75): ABCB1, ABI3, ANLN, ASPM, AURKA, AUTS2, BUB1, CCNA2, CCNB2, CD160, CD2, CD36, CD8A, CD93, CDC20, CDCA5, CDKN3, CDT1, CENPA, CEP55, CLIC3, CPT1B, CTSW, CX3CR1, DLG5, DLGAP5, DTL, EIF1AY, ENC1, EOMES, FASLG, GINS2, GLDC, H2AC11, HLA-DRB1, HLA-DRB5, HMMR, HMOX1, HPSE, IMPA2, JCHAIN, KCNJ10, KIF11, KLF4, KYNU, LPAR1, LTA4H, MELK, MS4A14, MS4A6A, NCAPG, PDK4, PLXNB2, PTTG1, RFX2, RRM2, RTN1, S1PR3, SCD, SLC2A14, SLC46A2, SNRPD2, TGFBI, TK1, TNFRSF17, TOMM7, TOP2A, TPX2, TTK, TXNDC5, TYMS, UHRF1, VCAN, VENTX, ZNF721
Column: lupus-13-2-s007.pdf-4-RPS4X; lupus-13-2-s007.pdf-4-RPS4X_1

Genes (69): ACOX1, ACSL1, ACSL4, ACTN1, ADAM19, ALOX5, ALOX5AP, ALPL, ANXA3, AQP9, ARG1, B4GALT5, BASP1, BCL6, BMX, BST1, C5AR1, CA4, CASP4, CASP5, CD55, CDA, CDK5R1, CEACAM4, CEBPB, CEBPD, CHST15, CHSY1, CKAP4, CLEC4D, CPD, CR1, CREB5, CRISPLD2, CSF1R, FGFBP2, GNLY, GPR68, GZMA, GZMH, GZMK, GZMM, HOPX, IFNG, IL2RB, KIAA1671, KIR3DL2, KLRC3, KLRD1, KLRF1, KLRG1, KLRK1, LMTK1, MCOLN2, NCALD, NEO1, NKG7, PLEKHF1, PPP2R2B, PRF1, PRSS23, PYHIN1, RORA, SACK1F, SAMD3, SH2D2A, SYTL2, TGFBR3, ZNF683
Column: lupus-13-2-s007.pdf-5-FCRL6

Genes (5): CSF3R, CST7, CTBS, CXCL1, CXCL16
Column: lupus-13-2-s007.pdf-6-CSF2RA; lupus-13-2-s007.pdf-6-CSF2RA_1

Genes (75): CYBRD1, CYP4F3, DENND3, DGAT2, DHRS12, DHRS13, DOCK5, DUSP1, DYSF, EGLN1, ENTPD1, EPAS1, ERGIC1, ETS2, EXTL3, F5, FAM53C, FAR2, FBXL5, FCAR, FCGR2A, FCGR2B, FKBP5, FLOT1, FLOT2, FOLR3, FOS, FOSL2, FPR1, FPR2, FRAT1, FRAT2, FUT7, GAB2, GCA, GLT1D1, GNG10, GPR141, GPR160, GRB10, HAUS4, HCK, HK2, HLX, HMGB2, ICAM3, IFITM2, IFNGR1, IFRD1, IGF2R, IGSF6, IL13RA1, IL17RA, IL18R1, IL18RAP, IL1B, IL1R2, IL1RAP, IRAK3, ITGAM, ITPRIP, JDP2, KBTBD7, KCNJ15, KLHL2, KREMEN1, LIMK2, LIN7A, LITAF, LRG1, LRP10, LRRK2, LTB4R, LY96, NIBAN1
Column: lupus-13-2-s007.pdf-7-CXCR1

Genes (75): IRAG1, MANSC1, MAPK14, MBOAT7, MCTP2, MEGF9, MGAM, MKNK1, MME, MMP25, MMP9, MOSPD2, MPZL2, MSRB2, MTHFS, MTX1, MXD1, NAMPT, NCF4, NDUFB3, NFIL3, NINJ1, NLRP12, NSUN7, OPLAH, OSM, P2RY13, PADI4, PANX2, PDLIM7, PELI1, PFKFB3, PFKFB4, PGD, PGLYRP1, PHC2, PHTF1, PISD, PLXDC2, PLXNC1, PPT1, PROK2, PTAFR, PTEN, PYGL, QPCT, RAB31, RALB, REPS2, RGL4, RGS18, RNF149, RNF24, ROPN1L, RRAGD, S100A11, S100A12, S100A9, S100P, SAMSN1, SBNO2, SEMA4A, SERPINA1, SIPA1L2, SIRPA, SIRPB1, SIRPD, SKAP2, SLA, SLC11A1, SLC19A1, SLC22A4, SLC2A3, SLC37A3, SLC6A6
Column: lupus-13-2-s007.pdf-8-LYN

Genes (74): ADIPOR1, AHSP, ALAS2, AMFR, ANK1, AP2A1, ARHGEF12, ARL4A, ASCC2, ATP6V0C, BCL2L1, BIRC2, BNIP3L, BPGM, BSG, CA1, CARM1, CDC34, CHPT1, CISD2, CMBL, CTNNAL1, DNAJA4, DPM2, DYRK3, E2F2, ENDOD1, EPB42, ESPN, FAM117A, FBXO7, FECH, SMAP2, SOCS3, SPI1, SRGN, SRPK1, SSH2, ST3GAL4, ST6GALNAC2, STEAP4, STX3, SULT1A1, SULT1B1, TBXAS1, TECPR2, TENT5C, TGFA, TIMP2, TLE3, TLR4, TLR5, TLR6, TLR8, TMCC3, TNFRSF10C, TNFRSF1A, TREML2, TRIB1, TRIM9, TSEN34, TSHZ3, TUBA1A, TXN, UBTD1, VCF1, VNN1, VNN2, WDFY3, XPO6, ZDHHC18, ZNF438, ZNF467, ZYX
Column: lupus-13-2-s007.pdf-9-SLPI

Genes (75): GATA1, GLUL, GMPR, GNAS, GPR146, GRINA, GSPT1, GUK1, GYPB, GYPC, GYPE, HAGH, HBD, HBQ1, HMBS, IGF2BP2, KANK2, KEL, KLF1, KRT1, LGALS3, MAP1LC3B, MAP2K3, MBNL3, MCOLN1, MICAL2, MKRN1, MXI1, MYL4, NFIX, NRIP3, NT5M, OSBP2, PBX1, PDZK1IP1, PHOSPHO1, PLEK2, PLVAP, PRDX2, PSMF1, RAB2B, RAB3IL1, RANBP10, RBM38, RBPMS2, RETN, RHAG, RNF11, RNF123, RUNDC3A, SEC14L4, SELENBP1, SESN3, SHISA4, SIAH2, SLC14A1, SLC1A5, SLC25A37, SLC25A39, SLC2A1, SLC4A1, SLC6A8, SLC6A9, SLC7A5, SNCA, SPTA1, SRRD, ST6GALNAC4, STK11, STRADB, TBCEL, TCP11L2, TESC, TGM2, TMCC2
Column: lupus-13-2-s007.pdf-10-FTH1

Genes (15): GFUS, ODAD4, TMEM63B, TMEM86B, TMOD1, TMPRSS9, TNS1, TRIM10, TRIM58, TSPAN5, UBE2O, UBXN6, VWCE, XK, YOD1
Column: lupus-13-2-s007.pdf-11-TMEM56; lupus-13-2-s007.pdf-11-TMEM56_1

Genes (51): ABCC3, ACSL6, ADTRP, AEBP1, ALS2CL, APBA2, AZIN2, BEX3, CAV2, CD9, CLEC1B, CRACD, DAB2, DIPK1B, ELOVL7, F2R, FSTL1, GGTA1, GUCY1A1, GUCY1B1, ITGB3, LAPTM4B, LGALSL, LOX, MAP1A, MEIS1, MFAP3L, MGLL, MMRN1, MPL, MSRB3, MTURN, MYCT1, PCYT1B, PKHD1L1, PLOD2, PTCRA, PTGS1, PTK7, SERPINE1, SERPINE2, SH3BGRL2, SLC18A2, SLC24A3, SLC8A3, STON2, SYTL4, TFPI, TNFSF4, ZNF185, ZNF385D
Column: lupus-13-2-s008.pdf-0-Genes; lupus-13-2-s008.pdf-0-Monaco_ABIS

Genes (43): BCL11B, CAMK4, CD248, CD28, CD40LG, CD5, DKK3, DPP4, DRC2, DSC1, EDAR, EFNA1, ENHO, FAAH2, FBLN2, FBLN7, FLT4, GCNT4, GPR171, GRIP1, HAPLN3, HAVCR1, HPCAL4, HSPG2, ICOS, INPP4B, KRT72, KRT73, LEF1, LRRN3, MAL, MMP28, MXRA8, NAP1L3, NEFL, NELL2, NRCAM, PI16, PRKG2, RASGRF2, REG4, ROBO3, TAFA1
Column: lupus-13-2-s008.pdf-1-Genes; lupus-13-2-s008.pdf-1-Monaco_ABIS

Genes (39): APOBEC3A, APOBEC3B, ATF3, AXL, BATF2, C1QA, C1QB, C1QC, CALHM6, CCNA1, CCR1, CD109, CD300E, CDC42EP1, CES1, CLEC6A, CSF1, CST3, CTSL, CXCL10, DHRS9, DOCK4, EMP1, EPB41L3, FCGR1A, FCGR2C, FFAR3, FGL2, G0S2, GPBAR1, GPR84, GPRC5C, HSPA6, IDO1, IL1RN, KY, LILRB4, LMO2, UBASH3A
Column: lupus-13-2-s008.pdf-3-Genes; lupus-13-2-s008.pdf-3-Monaco_ABIS

Genes (45): ABCB4, AK8, ATP8B4, BANK1, BEND5, BLK, BLNK, CAMP, CCSER1, CD19, CD22, CD24, CD40, DYNLT5, ERG, HP, ITGA9, MAFB, MARCKS, MDK, MEFV, MPO, MS4A4A, MYOF, OR52K2, OSCAR, P2RY6, PDGFRB, PTX3, RAB20, RIN2, RNASE2, SECTM1, SERPING1, SIGLEC1, SLC2A5, SMCO4, SOCS1, TCN2, TMEM150B, TNFAIP6, TNFSF13B, TYMP, ZNF366, ZNF462
Column: lupus-13-2-s008.pdf-4-Genes; lupus-13-2-s008.pdf-4-Monaco_ABIS

Genes (38): CD79A, CELSR1, CNR2, COBLL1, COCH, COL19A1, COL4A3, COL4A4, CRIP3, DBNDD1, DOK7, DPPA4, E2F5, EBF1, FAM177B, FCER2, FCRL1, FCRL2, FCRL5, FCRLA, GNG7, HLA-DOB, HS3ST1, IL6, KCNG1, KCNH8, KHDRBS2, KLHL14, LARGE1, LARGE2, LCN10, MMP11, MPPED2, MS4A1, OSBPL10, PARM1, PAX5, PCDH9
Column: lupus-13-2-s008.pdf-5-Genes; lupus-13-2-s008.pdf-5-Monaco_ABIS

Genes (43): ADAM12, ADAM23, ADAMTS1, AIF1, AKR1C3, ALDH1A1, ANKRD55, ARHGEF10L, ASGR2, CA6, CACNA2D3, CCR4, CCR8, CD36, CDCP1, CDKN1C, CDO1, CFD, CHST13, CKB, CPVL, GPR34, LGALS2, PLEKHG1, PLEKHG7, PNOC, POU2AF1, PPP1R14A, RALGPS2, SCN3A, SLC23A1, SLC38A11, STAP1, STEAP1B, SYBU, TCL1A, TCL1B, TNFRSF13B, TSPAN13, VPREB3, WNT16, ZNF711, ZNF860
Column: lupus-13-2-s008.pdf-6-Genes; lupus-13-2-s008.pdf-6-Monaco_ABIS

Genes (50): CLEC10A, CLEC12A, CLEC12B, CLEC4C, CLEC4F, COL13A1, COL26A1, CRACR2B, CUX2, CYP1B1, DNASE1L3, DPY19L2, EBI3, EPHA2, EPS8, EREG, FADS2, FBN1, FHIP1A, FPR3, GAS6, GASK1B, GPM6B, GPR20, HMOX1, IL23R, KCNK17, KIR2DL4, KIR2DS4, KIR3DL1, KIRREL3, KLF4, KLHL33, KRT5, L1TD1, LAMB2, LAMP5, LDB2, LGALS9B, LILRA4, LPAR1, LTK, LYNX1, LYPD2, MARCO, ME3, MERTK, MGST1, MMP17, MRC1
Column: lupus-13-2-s008.pdf-7-Genes; lupus-13-2-s008.pdf-7-Monaco_ABIS

Genes (45): MS4A14, MS4A7, MSR1, NDN, NID1, NPR3, NR4A1, NRG1, OLFML2B, OR2A7, OR6N1, OR6N2, P2RY14, PACSIN1, PALD1, PDK4, PLA2G7, PLEKHA7, PLXNA4, PLXNB2, PPFIA4, PPP1R17, PROM1, PRSS57, PTPRS, ROR2, RTKN2, S1PR3, SASH1, SCGB3A2, SEMA5A, SERPINB2, SFTPD, SHD, SHTN1, SIGLEC12, SIGLEC14, SIGLEC6, SLC12A3, SLC35F3, SLC46A2, SLC4A10, SLITRK4, SORBS2, SPTSSB
Column: lupus-13-2-s008.pdf-8-Genes; lupus-13-2-s008.pdf-8-Monaco_ABIS

Genes (49): ACP3, ANGPT1, ARHGEF17, BCAT1, BHLHA15, CAV1, CD93, CHAD, CLEC9A, CPNE5, DERL3, EFHC2, FOXP3, GPRC5D, GRAMD1C, HPGDS, IGF1, KIT, MAP7, ME1, MYO7B, PI3, PLAAT2, RTN1, SDC2, SGMS2, SIGLEC10, SLC8A1, SSPN, STAB1, SYCP2L, TEKT2, TGFBI, TIMP3, TMEM171, TMEM176A, TMEM176B, TMEM98, TNFRSF21, TPSAB1, TSPAN15, UPK3A, VCAN, VMO1, VSIG4, VSTM1, WDR49, ZMAT4, ZNF385A
Column: lupus-13-2-s008.pdf-9-Genes; lupus-13-2-s008.pdf-9-Monaco_ABIS

Genes (45): ARVCF, BNC2, C1orf21, CCL3, CD160, CDC20, CFH, CLIC3, CMKLR1, COLGALT2, CYP4F22, DTHD1, ELOVL4, ENPP5, EOMES, ERBB2, FASLG, FEZ1, IFNG, IGFBP3, IL12RB2, JAKMIP1, KCNK5, KIR2DL1, KIR2DL3, KIR3DL2, KLRC2, KLRC3, KLRC4, KLRC4-KLRK1, KLRF1, LAG3, LGR6, LINGO2, MYBL2, PDCD1, RGS13, SCAMP5, SCD, SDC1, SLC27A2, TNFRSF17, TSHR, TXNDC5, ZBTB32
Column: lupus-13-2-s008.pdf-12-Genes; lupus-13-2-s008.pdf-12-Monaco_ABIS

Genes (44): AKAP12, CA8, CD200R1L, CYP2S1, ENPP3, GCSAML, IL3RA, IL4, ITGB8, KLHDC7A, LYPD6B, NCAM1, NCR1, NMUR1, NTRK1, OR2I1, PALLD, PDGFD, PID1, PRSS23, PTGDR, PTGDS, PTPN13, RCAN2, RORC, RYR3, S1PR5, SCART1, SEZ6L, SLAMF8, SLC1A7, SLC45A3, SPMIP5, ST8SIA6, TBX21, TEX101, THSD7A, TM4SF19, TMEM63C, TRIM64B, VIPR2, XCL2, ZDHHC11B, ZNF683
Column: lupus-13-2-s008.pdf-13-Genes; lupus-13-2-s008.pdf-13-Monaco_ABIS

Genes (42): ABO, ADAMTSL4, ADGRE1, ADGRE3, ADGRG3, ADM, ALDH1A2, ALPL, ANPEP, ANXA3, AOC2, AQP9, ARAP3, AREG, ARHGEF40, ARPP21, BACE2, CDK15, CROCC2, CSF1R, CYP7B1, FGFR2, HRH4, IL33R, IL5RA, KCNK10, LGALS12, LMTK1, LRP1, MRAS, NEURL1, NRP1, P2RY2, PLAAT5, PMP22, PTGDR2, RAB44, SLC7A8, SPNS3, SYT17, TIFAB, TPPP3
Column: lupus-13-2-s008.pdf-14-Genes; lupus-13-2-s008.pdf-14-Monaco_ABIS

Genes (49): B3GNT5, B3GNT8, BASP1, BCL3, BMX, BST1, BTNL8, C10orf105, C5AR2, CA4, CACNA1D, CACNA1E, CASP5, CASS4, CCNJL, CD177, CDA, CDC42EP2, CEACAM3, CEACAM4, CEBPB, CEBPD, CHI3L1, CHST15, CLCN4, CLEC4D, CLEC4E, CLEC5A, CLEC7A, CMTM2, COL9A3, CPPED1, CREB5, CRISPLD2, CSF2RA, CSTA, CXCL1, CXCL16, CXCR1, CXCR2, CYP27A1, CYP4F12, CYP4F3, DGAT2, DOK3, DSC2, DYSF, EPAS1, PEAK3
Column: lupus-13-2-s008.pdf-15-Genes; lupus-13-2-s008.pdf-15-Monaco_ABIS

Genes (48): ELAPOR1, EPHB1, F2RL1, FCAR, FCGR2A, FCGR3B, FLT3, FOLR3, FPR1, FPR2, FRAT2, GAB2, GALNT14, GLT1D1, GPAT3, GPR27, GRB10, HAL, HCAR2, HCAR3, HECW2, HK3, HLX, HRH2, IER3, IGSF6, IL13RA1, IL1R1, IL1R2, IRAK3, ITGAX, KCNE1, KCNE3, KCNJ15, KCNJ2, KLF5, KRT23, LGALS9C, LHFPL6, LILRA2, LILRA5, LILRA6, LILRB3, LIN7A, LIPN, LPCAT2, LRG1, LRRC4
Column: lupus-13-2-s008.pdf-16-Genes; lupus-13-2-s008.pdf-16-Monaco_ABIS

Genes (42): IRAG1, LRRK2, LY96, MANSC1, MAP1LC3A, MBOAT2, MCEMP1, MCTP1, MEGF9, MGAM, MME, MMP9, MYBPH, NECAB2, NFAM1, NFIL3, NLRC4, NLRP12, NLRP6, NSUN7, NT5DC4, ORM1, OXER1, P2RX1, P2RY13, PADI2, PADI4, PAPSS2, PFKFB2, PFKFB4, PGLYRP1, PLAUR, PLB1, PLPPR2, PLXDC2, PNPLA1, PPL, PROK2, PTAFR, PTGS2, PYGL, QPCT
Column: lupus-13-2-s008.pdf-17-Genes; lupus-13-2-s008.pdf-17-Monaco_ABIS

Genes (48): ALAS2, CA1, CDC42BPA, CDK2AP1, CDKN1A, CLIC2, CMBL, CRYM, CYYR1, DEPP1, DLC1, DYRK3, DYTN, EGFL7, EGR1, EMID1, GATA1, SLC43A2, SLC45A4, SLPI, SPI1, ST6GALNAC2, STEAP4, STX11, STX3, TDRD9, TGFA, THBD, TLR2, TLR4, TLR5, TLR6, TLR8, TM6SF1, TMEM164, TNFAIP2, TNFRSF10C, TPST1, TREM1, TRIB1, TRPM2, TRPM6, VNN1, WDFY3, WLS, ZDHHC18, ZNF467, ZNF608
Column: lupus-13-2-s008.pdf-19-Genes; lupus-13-2-s008.pdf-19-Monaco_ABIS

Genes (28): H1-0, HBD, HEMGN, IGF2BP2, ITLN1, KEL, KLF1, MED12L, MFSD2B, NFE2, NRIP3, NT5M, OR6K3, PHOSPHO1, PIP5K1B, PLSCR4, PLVAP, SERINC2, SLC7A5, SMIM24, SMIM5, SPHK1, SPTA1, TAL1, TFR2, TSPAN7, TTC39A, XK
Column: lupus-13-2-s008.pdf-20-Genes; lupus-13-2-s008.pdf-20-Monaco_ABIS

Paper: PMC13723914
